Paper: PMC7579924
Source: Rummagene, which extracts columns of genes from supplementary tables. Genes are given as human symbols even where the study used another organism, and not in the table's order.

Column: 12920_2020_778_MOESM2_ESM.xlsx-TSP-Gene_1
Caption: focused on the ability of gene pairs to classify breast cancer subtypes. There were **2**  Additional file 2. Top gene pairs (ER status). This file contains raw calculated data of the top 100 gene pairs and feature selection scores for the ER-positive and ER-negative comparison
Genes (27): AARS1 ABCC10 ADPGK ANKS1A ARHGEF18 ASXL2 B4GALT5 BACE2 CBFB CD83 CDC20 CDC25B CDH3 CHFR CORO1C CPSF4 CRELD2 CSRP2 CUL1 CXADR DUSP22 DYNC1H1 EIF2B4 EIF5B ESR1 GATD3 INAVA

Column: 12920_2020_778_MOESM2_ESM.xlsx-TSP-Gene_2
Genes (75): ESR1 FEN1 GLG1 GOLGA3 GTF3C2 HECA HMGN4 IRAK1 JARID2 JOSD1 KBTBD2 KHDC4 KLF11 MCCC1 MCM6 MCM7 MORC2 MSH6 MSRB2 MT1F MTIF2 MTX1 MYCBP2 MYD88 NARF NCOA6 NFIB NPC1 NRDC NTAN1 NUP85 NUP93 NXN ODC1 PACSIN2 PANK2 PARP12 PFKP PITPNB PLOD3 PSME4 PTPRK RABGAP1 RNASEH1 SEPHS1 SERTAD2 SF3B3 SLC5A6 SMAP1 SMNDC1 SRPRB STK38 STX6 TARS1 TATDN2 TEX261 THOC5 TJP1 TMT1A TNS3 TRIM26 TRIP12 TSLIG3A U2AF1 UBE2Q1 WDR59 WSB2 XPO1 YARS1 YTHDF1 ZBTB5 ZDHHC7 ZNF146 ZNF22 ZNF274

Column: 12920_2020_778_MOESM2_ESM.xlsx-AM-Gene_1
Genes (48): ABCG4 AKAP9 AKT2 ALS2CL AMN AP3B1 APC2 ATP5MC2 ATP6AP2 B3GNT4 BCCIP BIRC7 BPNT1 CAMTA1 CDH22 CSNK1A1 CYP2D6 DNAJC4 EIF2S2 ELK3 ERGIC3 FBXO38 G6PC3 GFM1 HBP1 HIC2 HNMT ITGA2B KCNMA1 KITLG LMTK1 MAPRE3 MAX MIA2 MSR1 PGGT1B PKD2L1 PLAA POLR1G PPP2CB PRPH RABEP1 SLC39A9 SRI TGFBR2 THBS1 TPM3 U2AF1

Column: 12920_2020_778_MOESM2_ESM.xlsx-AM-Gene_2
Genes (46): ATP6AP2 B3GNT4 BIRC7 CA9 CALML4 CDH15 CDH22 CSNK1A1 CYP2D6 DNMT3B ERGIC3 FANCE FUT3 GABRR2 GNB3 INAVA ITGA2B KCNN1 KCNS1 MLXIPL MYBPC3 NPFFR1 OXCT2 PAQR6 PKNOX2 PNMA3 POLR1G PPP2CB PRDX2 REM1 SLC30A3 SPTB TCAP TCF15 TERT TNFRSF13B TNFSF14 TPM3 TSC1 U2AF1 UPK3B VEZT VPS41 WNT10B YIPF4 ZNF573

Column: 12920_2020_778_MOESM2_ESM.xlsx-AA-Gene_1
Genes (37): ABTB2 AFF3 AGR2 APOBEC3B ATP5MC2 ATP6AP2 BCL11A CA12 CBS CCNE1 CDH3 CSNK1A1 CXADR DCLRE1C DNMT3B DYSF E2F3 EN1 ERGIC3 ESR1 FOXA1 HES1 IL6ST INAVA NAT1 POLR1G PPP2CB RABEP1 SCGB1D2 SLC44A4 SOX11 SRI STC2 SYTL2 TFF1 THBS1 TPM3

Column: 12920_2020_778_MOESM2_ESM.xlsx-AA-Gene_2
Genes (46): CA12 CSNK1A1 ERGIC3 ESR1 FANCE FOXA1 FUT3 IFI44L IFRD1 IGF2BP2 IL6ST INAVA KCNK5 KCNN4 KIF20A KIF2C LAMP3 LCN2 LRP8 MARCO MET MMP1 NAT1 NFIB PADI2 PLAAT1 PLCG2 PPP2CB PRKX RABEP1 RASAL1 RBM15 RIPK4 S100A8 SKP2 SOX10 SOX11 SRD5A1 STC2 TFF1 THBS1 TPM3 TRIM2 TYMS U2AF1 VGLL1

Column: 12920_2020_778_MOESM2_ESM.xlsx-FM-Gene_1
Genes (96): AAAS AAMP ABCF3 AGPAT1 AMN ANXA6 APC2 ATP5IF1 ATP6AP2 ATXN10 BZW1 C1QA CBX1 CD164 CD9 CDH22 CDIPT CREB3 CTDSP1 CUEDC2 DCN DDB1 DDX42 DHX9 DNAJB2 DNAJC4 DNPEP DUSP9 ENSA ESD FBXO7 FIBP FLII GAA GDI1 GET3 GLUL GPS1 GRHPR GSK3A GSN HADHA HLA-DPB1 HSPA5 IK ITGA2B JUP LAPTM4A LMAN2 MAGED2 MAPKAPK2 MKNK2 MRPL20 MRPL49 MTCH2 MYO1C NAPA NCOR2 NDFIP1 NDUFS2 NECTIN2 NMT1 ORMDL2 OS9 PITPNA PMP22 PRKAG1 PSENEN PSMD13 RAB13 RAB14 RAC1 RAP1B RBM10 RBM8A RELA REPIN1 RNF10 S100A13 SAP18 SCAMP2 SERINC3 SERPING1 SF1 SNW1 SPINT1 STAT6 SYNGR2 TARDBP TIMM17A TMEM127 TMEM50A TNIP1 TSN TXN2 U2AF1

Column: 12920_2020_778_MOESM2_ESM.xlsx-FM-Gene_2
Genes (8): GSTT1 PRDX2 RAB11B U2AF1 UBE2A UBE2Z VTI1B YKT6

Column: 12920_2020_778_MOESM2_ESM.xlsx-FA-Gene_1
Genes (28): ABCC10 ABTB2 ACTR5 ALG6 ANKRD27 ANKS1A BARD1 BCL11A CCNE1 CD83 CDH3 CDK8 CHD7 CHODL CSTF2 CXADR DCLRE1C DHTKD1 DNMT3B DYSF E2F3 EPB41L4B ESPL1 ESR1 FOXA1 GATD3 INAVA POLR1G

Column: 12920_2020_778_MOESM2_ESM.xlsx-FA-Gene_2
Genes (74): ESR1 FANCE FANCG GTPBP8 HECA HSPBAP1 IFRD1 IGF2BP2 JARID2 KATNA1 KCNK5 KCNS1 KLF11 LBR LRP8 MCCC1 MDN1 ME2 MLLT11 MORC2 MRPL19 MTF2 MUTYH NFIB NKRF NOD1 NOL9 NSMAF P2RY6 PDSS1 PIK3C2B PIK3CD PLAAT1 PLCG2 PMS1 PRKX PRRG1 R3HDM1 RASAL1 RBM15 RBM28 RIPK4 RLF RNASEH1 SAMD4A SENP5 SERTAD2 SKP2 SLC9A6 SOX11 SS18L1 STAM TAF5 TARBP1 TEX10 TLE4 TMOD1 TRIM2 TRIM38 TUT4 TUT7 U2AF1 UPF3B USP13 WDR12 WDR37 WDR59 YEATS2 ZBTB24 ZBTB5 ZNF22 ZNF232 ZNF266 ZNF274

Column: 12920_2020_778_MOESM1_ESM.xlsx-TSP-Gene_1
Caption: 4 (FAT4) and leucine rich repeat containing 42 (LRRC42), AM identified ATPase H+ transporting V**1**  Additional file 1. Top gene pairs (breast cancer vs control). This file contains raw calculated data of the top 100 gene pairs and feature selection scores for the breast cancer and control comparison
Genes (25): ABHD6 AVIL BSDC1 BTBD7 CD180 CDR2L CPEB3 CUEDC1 CYP26B1 CYRIA DENND3 FAT4 GARRE1 GNAI1 GRK5 HIVEP2 HSPA12A HTR2B IL1R2 JHY KCNJ5 LRRC42 MEOX2 MYRIP PLEKHA6

Column: 12920_2020_778_MOESM1_ESM.xlsx-TSP-Gene_2
Genes (37): BSDC1 BTBD7 CCN6 CDR2L DENND3 DMD EIPR1 FAT4 GARRE1 GNAI1 GRK5 GSPT2 HIVEP2 HSPA12A JHY KCNJ8 KLHL3 LRRC14 LRRC42 MEOX2 MPDZ MYRIP NPFF NPR1 PLEKHA6 PPARG PRKAG2 RAB11FIP2 RAB33B RAPGEF4 RYR1 SELE SLC18A2 SPATA6 TEK ZHX3 ZNF155

Column: 12920_2020_778_MOESM1_ESM.xlsx-AM-Gene_1
Genes (37): ABCA6 ACTL6A AFG3L2 ARHGEF15 ARHGEF5 ATP6AP2 ATP6V1B2 ATP6V1H B2M BCCIP BSDC1 CEP15 CIAPIN1 COG2 CSAD DERA DHX9 ERGIC2 FAF1 GLA ITFG1 LCMT1 LILRB5 LRRC42 MARCO MRPL48 MRPS28 NGDN NRG2 PCCB PMPCA POLR2C POLR3K PPIF PSMA5 RPL41 SCARF1

Column: 12920_2020_778_MOESM1_ESM.xlsx-AM-Gene_2
Genes (48): ATP6AP2 B2M BCCIP BSDC1 CEP15 COL7A1 COL9A3 CSAD DAG1 DHX9 DYRK3 ERGIC2 FAF1 GNAZ GPRASP1 HDAC4 HIC2 ICOSLG LCMT1 LHX6 LILRB5 LIN7B LRRC42 LRRC8D MARCO MEOX1 MEOX2 NES NR3C2 NRG2 PLEKHA6 PMPCA POU6F1 PPIF PPP1R1A RBM19 ROBO3 RPL41 SCARF1 SEMA3G SH2D2A SLC30A5 SNF8 SNRPF SOCS1 SOCS5 SOX15 TBC1D22A

Column: 12920_2020_778_MOESM1_ESM.xlsx-AA-Gene_1
Genes (64): ATP6AP2 BSDC1 CD79B CEP15 CIDEA COL7A1 CSAD CXCL2 CYP26B1 DMD EEF1A1 EYA2 FCGBP FCN1 FES FOSB FOSL1 GDPD5 GJA4 GNAZ GPRASP1 GYG2 HDAC4 HIC2 HMBOX1 ICOSLG ITGA7 KCNH2 KCNJ2 KLF4 KLK5 KRT6B LARP6 LDB2 LDB3 LHX6 LILRB5 LRRC42 MARCO MEIS2 MEOX1 MEOX2 MLXIPL MRAS MYH11 NDRG4 NPFF NR3C2 NRG2 PLEKHA6 PLEKHF1 POU6F1 PPP1R1A PRF1 ROBO3 RPH3AL RPL41 SCARF1 SEMA3G SETBP1 SLIT3 SOCS5 SOX15 TCEAL2

Column: 12920_2020_778_MOESM1_ESM.xlsx-AA-Gene_2
Genes (16): ADRB2 ARHGEF15 ARHGEF5 ATP6AP2 B2M BSDC1 CDR2L CEP15 CSAD CUEDC1 GPRASP1 LRRC42 MEOX1 MEOX2 NRG2 PLEKHA6

Column: 12920_2020_778_MOESM1_ESM.xlsx-FM-Gene_1
Genes (54): BSDC1 CAMK1 CBX7 CDR2L CEP164 COL7A1 COX10 CSAD CYP26B1 DDB2 DMD DYRK3 EP300 FBXO42 GARRE1 GDPD5 GNL1 GOLGA7 GPSM3 GYG2 HDAC4 HIC2 ING2 JAG2 LARP6 LDB2 LDB3 LIN7B LRRC42 LUZP1 MAP3K12 MEOX1 MEOX2 NCKIPSD NES NPR1 NR3C2 NRG2 PDGFA PFAS PHF8 PIP5K1C PLEKHA6 POU6F1 RAB40B RBM19 ROBO3 SCARF1 SEMA3G SH2D2A SLC30A3 SOCS5 STX1A TBC1D22A

Column: 12920_2020_778_MOESM1_ESM.xlsx-FM-Gene_2
Genes (31): ABI2 ACBD4 ARHGEF15 ARHGEF5 ATP6AP2 BCL7A BSDC1 C11orf71 CDR2L CEP164 COX10 CSAD CUEDC1 CYP26B1 DYRK3 FBXO42 GARRE1 GDPD5 GNL1 GYG2 HDAC4 HIC2 ING2 JAG2 LDB3 LIN7B LRRC14 LRRC42 MEOX2 NRG2 PLEKHA6

Column: 12920_2020_778_MOESM1_ESM.xlsx-FA-Gene_1
Genes (30): ARHGEF15 B3GALT4 BSDC1 C11orf71 CBX7 CDR2L CUEDC1 CYP26B1 DMD DTWD1 FES GAB1 GARRE1 GDPD5 GJA4 GNL1 GPRASP1 GYG2 HBEGF ITGA7 JAG2 LDB2 LRRC14 LRRC42 LRRN3 MEOX1 MEOX2 MYH11 NRG2 PLEKHA6

Column: 12920_2020_778_MOESM1_ESM.xlsx-FA-Gene_2
Genes (41): BSDC1 C1QTNF1 CBX7 CDR2L CSAD CTNNBIP1 CUEDC1 DMD EPB41L1 GAB1 GARRE1 GDPD5 GJA4 GPRASP1 GYG2 HPS1 ITGA7 JAG2 KLF4 LARP6 LDB2 LRRC42 MEIS2 MEOX1 MEOX2 NDRG4 NPFF NPR1 NRG2 PLEKHA6 PLEKHF1 PLSCR4 POU6F1 PPARG PPP1R1A PRF1 SCARF1 SEMA3G SLIT3 SOCS5 TBC1D22A

Column: 12920_2020_778_MOESM3_ESM.xlsx-TSP-Gene_1
Caption: samples. The feature selection methods performed similarly and all achieved a maximum accuracy above 0.8**3**  Additional file 3. Top gene pairs (HER2 status). This file contains raw calculated data of the top 100 gene pairs and feature selection scores for the HER2-positive and HER2-negative comparison
Genes (37): AAMP ACTR1A AFTPH AP1M2 APEH ASB13 BCAT2 BECN1 BSDC1 CALCOCO1 CDC42EP4 CGGBP1 CHPT1 CLDN7 CLPTM1 CNOT8 COPS7A CUL4A CXCL12 DCTD DCTN4 DNAJC7 DNASE2 EI24 ELF1 EMD EXT2 FAF1 FAM120A FBLN1 FBXW4 GALNT1 GET3 GOLGA2 GPBP1L1 GRB7 RUSF1

Column: 12920_2020_778_MOESM3_ESM.xlsx-TSP-Gene_2
Genes (65): GRB7 GRHPR HADHA HMGCL HPN IRF6 IRX5 KEAP1 KIFAP3 LMCD1 MACF1 MAPK3 MGMT MRFAP1L1 MYO1D NECTIN2 NPEPPS NSFL1C OSBPL1A PAF1 PAFAH1B1 PARN PBX1 PCBD1 PDGFRB PEX19 PFDN1 PJA2 POLR2C POLR3K PPIG PRCC PRKAG1 PRKCD PRMT5 PSME3 RAB25 RAB5A RGL2 RGS5 RHBDF1 RPA2 RSRC2 SH3GLB2 SHC1 SLC7A8 SPAG7 SPG21 SPIN1 SPINT1 STC2 SUPT5H TBC1D9B TCTA TGIF1 TGOLN2 THYN1 TNIP1 TRAPPC3 TSPAN4 USP11 VGLL4 WDR13 YIPF1 ZFR

Column: 12920_2020_778_MOESM3_ESM.xlsx-AM-Gene_1
Genes (83): ABHD2 ACTR2 AK2 AKT2 ANKFY1 ANKH APH1A ARHGEF12 ATP5IF1 ATP5MC2 ATP6AP2 ATXN10 BMPR2 BZW1 CLPTM1 CLU COLQ CSNK1A1 CYBRD1 CYP2D6 DCTD DCTN4 DNAJB6 DNAJC4 ELK3 EMD FH FPGS FUT3 G6PC3 GET3 GFM1 GRHPR GUCA1B H1-0 HADHA HDLBP HPS1 HSP90B1 ICOSLG IER3IP1 ILF3 IRF2 ITCH KDELR1 KLHDC3 LANCL1 MAN1A2 MAX MEFV NAP1L1 NAPA NUP98 PAFAH1B1 PAQR6 PCBP1 PDAP1 PDIA3 PKD2L1 PKP4 POLR1G PPP2CB PSMA2 PSME3 RABAC1 RABEP1 RAMP2 RPL27A RPL31 SCAMP2 SENP3 SERINC3 SLC3A2 SRI TAF13 TCAP TGFBR2 TGOLN2 THAP4 THBS1 TPM3 TXNL4A U2AF1

Column: 12920_2020_778_MOESM3_ESM.xlsx-AM-Gene_2
Genes (19): ERGIC3 HIGD2A POLR1G PRDX2 RAB11B SKIC8 TCAP TGFB1 TPM3 U2AF1 UBL5 UQCRC2 VPS41 WDTC1 WNK1 YIPF3 YIPF4 YWHAE ZNF224

Column: 12920_2020_778_MOESM3_ESM.xlsx-AA-Gene_1; 12920_2020_778_MOESM3_ESM.xlsx-FM-Gene_1
Genes (91): ABCF3 ACTR8 AKT2 ALOX12B AMN ANKFY1 APH1A APLP2 ARF4 ATG3 ATP6AP2 ATP6V0B BECN1 BMPR2 BRD2 CBLL1 CCNK CDH15 CHMP2A CSNK1A1 CUTA CWF19L1 CXXC1 DHX8 DYNLT1 EPHA5 ETF1 GABRR2 GFM1 GPBP1L1 GRHPR GRIK5 GUCA1B H1-0 HAL HCRTR1 HLA-DRA HPS1 HRH3 IK KIR2DL4 LAPTM4A MEFV MLNR MYO15A MYT1L NCSTN NDUFA7 NDUFV2 NENF NPFFR1 NR1I3 NUDCD3 OPN1SW PAFAH1B1 PCBP1 PEBP1 PHF14 PIPOX PKD2L1 POLR1G PPP2CB PRDX2 PSMB1 PSMB5 PSME3 PTPN11 PTPRF RABAC1 RFC1 RNF10 SDC4 SENP2 SF3B5 SLC22A1 SLC25A28 SLC6A16 SLC9A5 SNIP1 SPRR1A SRRM2 SUPT5H TARDBP TAS2R4 TCAP TECTA TGOLN2 TJAP1 TMEM50A TMEM59 U2AF1

Column: 12920_2020_778_MOESM3_ESM.xlsx-AA-Gene_2; 12920_2020_778_MOESM3_ESM.xlsx-FM-Gene_2
Genes (15): DCAF1 H2BC14 PRDX2 RAB11B SLC13A4 TCAP TGFB1 TPM3 U2AF1 UQCRC1 UQCRC2 VAMP8 VDAC3 WNK1 ZFR

Column: 12920_2020_778_MOESM3_ESM.xlsx-FA-Gene_1
Genes (32): ABHD2 ABI2 ACTR8 ADSS2 AFTPH ANKFY1 ARFGEF1 ARHGEF12 ATP2C1 ATXN10 BECN1 BMPR2 BTRC C1RL CAMTA1 CBLL1 CCDC91 CDKN1B CELSR2 CFLAR CRYZL1 CYB5R1 DCTN4 DNAJB12 DUSP3 DYNC2LI1 FAM50B FBXO38 FUCA1 GALNT1 GLCE GRB7

Column: 12920_2020_778_MOESM3_ESM.xlsx-FA-Gene_2
Genes (70): GRB7 HPS1 IMPACT IRX5 ITCH KIFAP3 KIFBP KRCC1 LANCL1 LDAF1 LZTFL1 MAP3K13 MARCKS MBNL1 MMUT MTMR12 MTUS1 NCOA1 NUP98 OSBPL1A PAFAH1B1 PBX1 PCYOX1 PEX11B PHF3 PIGH PKN2 PKP4 PNPLA4 PPIG PPP1R2 PRSS23 PSME3 PUM1 RABEP1 RBM17 RNF14 RNF141 RNF146 RNF2 RPA2 RSRC2 RXRB SCAMP2 SCRN3 SDC4 SERP1 SKIC8 SLK SMU1 SOCS6 SRI SSBP3 STAG2 STAU2 STXBP3 SULF1 SUOX TANK TFCP2 TRAPPC2 TSPAN31 VEZT VPS41 VPS4B XPA XPC YAP1 YIPF1 ZNF3

Column: 12920_2020_Article_778.nxml--Method
Caption: least one of the feature selection methods: GRB7, PNMT, TCAP, TPM3, and U2AF1 (Table **5**)  Top genes for classification of tumors based on HER2 status. Genes represent those that were present in at least 10% of the top 100 pairs in at least one of the feature selection methods. Feature selection columns denote the number of occurrences in the top 100 gene pairsGRB7PNMTTCAPTPM3U2AF1
Genes (28): ARHGEF5 ATP6V1B2 ATP6V1H BSDC1 BTBD7 CDR2L CSAD DYRK3 ERGIC2 FAF1 FMOD GNAZ GPRASP1 JHY LRRC42 MEOX1 MEOX2 NRG2 PLEKHA6 PMPCA PPP1R1A RBM19 SCARF1 SEMA3G SOCS5 TBC1D22A TEAD1 THBS1

Column: 12920_2020_Article_778.nxml--Gene_1
Genes (20): ARHGEF15 ATP6V1B2 BSDC1 BTBD7 CDR2L CSAD DENND3 FAT4 GJA4 GRK5 LRRC42 MEOX2 NRG2 PLEKHA6 SCARF1 SEMA3G SOCS5 SPATA6 TEK ZHX3

Column: 12920_2020_Article_778.nxml--Gene_Symbol
Genes (5): GRB7 PNMT TCAP TPM3 U2AF1
